Paper: PMC4676271
Gene lists read by software from the paper's tables and supplementary files (Rummagene). Names were converted to human gene symbols, whatever the organism studied; row order is not kept.

Column: v1.xml-Table_3-Gene
Genes (6): CYP3A4, ABCG2, CYP3A5, SLCO1B1, CYP2D6, ABCB1
